Source: Rummagene, which extracts columns of genes from supplementary tables. Genes are given as human symbols even where the study used another organism, and not in the table's order.

Genes (172): PROS1 F13B ISLR COL1A1 VWF SERPINC1 CFB AMBP CAT C1S ATRN MMP2 SAA4 APOC1 APOA4 A2M CFI GSN APOH FCN3 APOC2 SERPINF2 PLTP FGG APOA1 CD14 APOD C7 PKM APOA2 LTA4H C1R QSOX1 HBM ADIPOQ ALDOA PLXDC2 NRP1 ORM2 C4B IGFALS C6 CFD HSPG2 CFH SERPINA4 HRG MAN1A1 SERPING1 FCGR3B APOC3 ORM1 SAA1 HSPA5 FGB COL15A1 MST1 LUM SERPIND1 VASN PGLYRP2 SERPINA1 C2 CPN1 F10 A1BG IGL HBB FUCA1 HP SHBG SERPINF1 PI16 ALB ENPP2 AHSG MBL2 SERPINA6 C1QC AFM HSP90AA1 TNC EXTL2 TF HBA1 PRDX6 BCHE ANPEP HPR COL6A3 CLU AZGP1 F12 CNTN1 THBS4 COL2A1 TTR HABP2 TNXB KNG1 ITIH2 VCAM1 NEO1 GAPDH AGT THBS1 ITIH3 FN1 TFRC C3 FGA PON1 S100A8 CDH5 APOB KLKB1 APCS TGFBI C8A POSTN ITIH1 CPN2 SPP1 VTN APOE SERPINA7 NCAM1 PROCR HGFAC HPX SFTPB MEP1A C5 S100A9 GC C8B F5 APOM APOL1 FBLN1 BTD CD93 OLFM1 LDHB F2 ENO1 ITIH4 APMAP PLG C1QB CHL1 FCGR3A SERPINA10 LGALS3BP CP C1RL COL6A1 ECM1 NID1 LBP C4A PROC SERPINA3 COL5A1 C9 F13A1 F9 LRG1 HBG2 RBP4 GGH AFP
Column: JEV2-14-e70064-s001.xlsx-Sheet1-Unnamed_1

Paper: PMC11975508
